Paper: PMC9352111
Gene lists read by software from the paper's tables and supplementary files (Rummagene). Names were converted to human gene symbols, whatever the organism studied; row order is not kept.

Column: pone.0271514.s008.xlsx-S2B-Significant_Causal_Networks_with_Predicted_Activation_State
Caption: pathways: sulphate activation for sulfonation and fatty acid β oxidation (Table 3, Fig 2, **S2A Table**)  A. Females 2-year midnightblue module pathway and network passing EOP. B. Males baseline turquoise pathways and networks passing EOP. C. Males baseline blue pathways and networks passing EOP. D. Males 7-week green pathways and networks passing EOP. E. Males 2-year turquoise pathways and networks passing EOP. F. Males 2-year red pathways and networks passing EOP. G. Males 2-year purple pathways and networks passing EOP.(XLSX)  Click here for additional data file
Genes (11): ESR1, HNF1A, HNF4A, KDM5A, MYC, NFE2L2, PPARGC1A, RUVBL1, TCF7L2, TP53, XBP1

Column: pone.0271514.s008.xlsx-S2C-Significant_Causal_Networks_with_Predicted_Activation_State
Genes (8): ARNT2, DDX17, ESRRA, PPARGC1B, PTH, SIM1, SMARCD3, TBXT

Column: pone.0271514.s008.xlsx-S2G-Significant_Causal_Networks_with_Predicted_Activation_State
Genes (26): ARNT, ATF2, CTNNB1, ELF3, ERG, ETS2, FLI1, FOS, FOXA2, HIF1A, HNF1A, HNF4A, MTPN, MYC, NFE2L2, NR1I3, NR3C1, PPARA, SMAD3, SMARCA4, SMARCB1, SP1, TP53, TP63, TP73, XBP1

Column: pone.0271514.s009.xlsx-Sheet2-Gene_ID
Caption: module including CLOCK genes, homeobox genes, and zinc finger protein genes (Table 6 and **S3 Table**)  Module genes with no GWAS variants.(XLSX)  Click here for additional data file
Genes (233): ACO1, AEBP1, AFF4, ARHGAP35, ARID3B, ARNT, ATN1, ATP2B4, BAG1, BAHD1, BANP, BATF2, BCL6B, BEX3, BHLHE22, BIRC2, BORCS8-MEF2B, BRCA1, BRD8, BTG2, BUD23, CBFB, CBX1, CCAR1, CDCA7L, CDK2AP1, CDKN3, CEACAM1, CIDEC, CITED1, CLOCK, COMMD3-BMI1, CREB3L4, CTBP1, CTNNB1, CXXC5, DBP, DDIT3, DDX20, DDX5, DEK, DHX9, DICER1, DLX5, DLX6, DNMT3L, DOT1L, DRAP1, DTX1, E2F4, E2F6, ECSIT, EEF1A1, EGR1, EHMT2, ELF3, ELK1, ELL2, EOMES, ERCC4, ERG, ESR1, ESRRG, EZH2, FANK1, FLI1, FLNA, FOS, FOXA2, FOXN3, FOXO1, FUBP1, GABPA, GATA3, H1-3, H1-4, H1-5, H2AZ1, HDAC6, HELLS, HES3, HES5, HHEX, HIC1, HIF1A, HIVEP3, HMGA1, HMGB2, HNF1B, HNRNPAB, HOXA10, HOXA9, HOXB1, HOXD10, HOXD3, HSF1, HSF2, HTT, ING1, IRF4, KDM5A, KDM5B, KDM6B, KLF3, KMT2C, LAMTOR5, LIMD1, LMNA, MAGED1, MAML1, MAZ, MBD2, MBD3, MED30, MLX, MMP12, MST1R, MTPN, MUC1, MYCL, MYCN, MYOD1, NACA, NCOA1, NEUROG1, NFATC3, NFATC4, NFE2L1, NFKBID, NFYB, NHLH2, NKX3-1, NOSTRIN, NOTCH1, NPY, NR1I3, NSD1, NSD2, NUPR1, PARG, PAX3, PAX4, PAX5, PBX2, PCBP1, PCBP2, PDX1, PHB2, PKN1, PLAGL1, PLAGL2, PLD1, PLD2, PML, PPARGC1A, PRKDC, PRKN, PRKRA, PTH, RARA, RARB, RB1, RBM14, RBPJ, REXO4, RFXANK, RNF187, RNF2, RPS6KA3, RRP1B, RUVBL1, RXRA, SF3B2, SFTPA1, SIRT2, SIRT6, SKIL, SMAD2, SMAD4, SMAD7, SMARCB1, SMARCD3, SNAI1, SNCAIP, SNED1, SOX11, SOX2, SP3, SREBF2, SRF, SRSF2, SS18, STAT6, STK4, SUB1, SUPT16H, SUPT5H, TAB2, TAF6, TAL1, TARBP2, TBP, TBX18, TBXT, TCF7L1, TCF7L2, TEAD4, TEF, TFDP2, TFEB, TFEC, THRAP3, TP73, TRIM28, TRIM33, TRIM37, TWIST1, UCHL5, VAX1, VSX1, WNT5A, WT1, YAP1, YWHAE, ZBTB16, ZBTB33, ZEB1, ZFP57, ZIC1, ZNF202, ZNF219, ZNF366, ZNF451
